Paper: PMC8913898
Gene lists read by software from the paper's tables and supplementary files (Rummagene). Names were converted to human gene symbols, whatever the organism studied; row order is not kept.

Column: fphar-13-826261.nxml--Unnamed_8
Caption: In addition to these, thirteen unknown compounds were determined in the G coded sub-fractions (**Table 7**)  LC-QTOF-MS characterisation of compounds in G coded sub-fractionsSub-fractionsG4G1, G2, G3, G4, G5, G6G1, G2, G3, G4G5G3G6G4, G6G1
Genes (5): PRB3, CLIC1, BAG6, GPANK1, C6orf47
